Paper: PMC5516778
Gene lists read by software from the paper's tables and supplementary files (Rummagene). Names were converted to human gene symbols, whatever the organism studied; row order is not kept.

Column: ijn-12-4981.nxml--Formulation
Caption: the aqueous over organic phase, and the stirring time on the formation of ABG-PNs (**Table 1**)  Effects of formulation variables on the particle size, EE, and DL of ABG-PNsF1F2F3F4F5F6F7F8F9
Genes (7): ATP5PF, F2, F3, F5, F7, F8, F9
